Gene lists read by software from the paper's tables and supplementary files (Rummagene). Names were converted to human gene symbols, whatever the organism studied; row order is not kept.

Genes (550): AAGAB AASDHPPT ABHD17B ACAT2 ACP1 ACP2 ADA ADD3 ADRA2A ADSL AFP AHCYL1 AKR1B1 ALG6 ANAPC5 ANKRD10 AP3B1 APEX1 APPBP2 AQP1 AQP4 ARF6 ARGLU1 ARHGAP27 ARHGAP5 ASCL2 ASF1B ATP5PF AURKB AXIN2 BCAS2 BCL7C BCOR BIRC5 BLTP2 BORA BRCA1 BRCA2 BTF3 BUB1 BUB1B C5orf24 C5orf34 CA2 CAPRIN1 CAPRIN2 CARD11 CARNMT1 CASP8AP2 CBFB CBLL1 CBX1 CBX5 CCNA2 CCNB2 CCND1 CCND2 CCNE2 CCP110 CCT2 CCT3 CCT4 CCT5 CD2AP CD44 CDC20 CDC25C CDC6 CDC7 CDCA4 CDK1 CDKN3 CDO1 CDT1 CDV3 CENPE CENPH CENPI CENPL CENPO CENPP CENPW CES1 CETN3 CFAP20 CFI CHAF1B CHEK1 CHEK2 CHTF18 CHTF8 CIP2A CKAP2 CLDN2 CLPX CMSS1 CMTR2 CNN3 CNNM3 CNOT7 COA6 COQ8A CPT1A CREB1 CRIM1 CRP CRYM CSRP2 CTBP2 CTC1 CTCF CTNNB1 CTPS1 CUBN CYBRD1 CYP2C18 CYP2C9 CYP3A43 CYP3A5 DCAF17 DCK DCTD DDIAS DDX1 DDX21 DDX5 DEK DHFR DHX15 DHX36 DIAPH3 DIS3 DLD DMD DNAAF2 DNMT1 DRG1 DSCC1 DTYMK E2F1 E2F5 ECT2 EED EEF1D EEFSEC EGFR EHF EIF2A EIF2S1 EIF2S2 EIF2S3 EIF3A EIF3E EIF3F EIF3L EIF3M EIF4A1 EIF5 ELF2 ELP1 ENPP3 EPHB2 EPHB3 EPHB4 ERGIC1 ERH ESRRG ETAA1 EVL EXO1 EZH2 FASTKD2 FBL FBP1 FBXO5 FEN1 FGD1 FGF1 FGFBP1 FIGNL1 FKBP3 FOXM1 FRAS1 FZD1 G2E3 GART GCDH GCFC2 GEMIN4 GFER GINS1 GJB3 GLRX3 GMPS GNAI3 GNPNAT1 GRSF1 GRWD1 GSTM1 GTPBP10 GTPBP4 H2AC7 H2AZ1 H2BC18 HADH HASPIN HAT1 HAUS6 HAUS8 HBA2 HBB HDAC2 HDGF HELLS HEMGN HGH1 HIKESHI HMGA2 HMGB1 HMGB2 HMGB3 HMGN1 HMGN2 HMGN5 HNRNPAB HNRNPR HPF1 HSF1 HSPA8 ICE1 IDE IFFO2 IFITM2 IFT70A ILF3 IMPA2 IMPDH2 INCENP INVS IVD KAT2A KCNE3 KCNN4 KCNQ1 KDM1B KIF18A KIF20A KIF22 KIF23 KIF5B KIFC1 KNSTRN KNTC1 KPNA2 LARP4 LBR LIG1 LIMD1 LIPG LIPT2 LPP LRAT LRIG1 LSM2 LSM5 LUC7L LYPLA1 MACROH2A1 MAGT1 MATN2 MATR3 MBNL3 MCM2 MCM3 MCM4 MCM5 MCM6 MCM7 MEIS2 MELK METTL13 MIS18BP1 MKI67 MOGS MRE11 MRPL1 MRPL13 MRPL3 MRPS22 MSH2 MSH3 MSH6 MSI2 MTBP MTF2 MTHFD1 MTRR MYB NAA15 NACA NAP1L1 NASP NCAPD2 NCOA4 NDUFAF1 NEUROG3 NFIX NINL NMRAL1 NNT NOLC1 NOP56 NOP58 NOTCH1 NOTCH2 NRIP1 NRM NSMCE4A NUCLEOLIN NUF2 NUP155 NUP210 NUP62 NUTF2 NXT1 ORC6 OTC P2RY6 PA2G4 PABPC1 PAICS PAPOLA PAPSS2 PCDH8 PCLAF PCNA PDS5B PDX1 PECR PFKP PHGDH PIK3R1 PITRM1 PIWIL2 PKDCC PLA2G4A PMS1 PNN POLA1 POLB POLD1 POLD2 POLE POLE2 POLR1B POLR1F PPARG PPAT PPID PPP1CB PPP2CA PPP2R3A PPP2R5E PQBP1 PRC1 PRDX4 PRELP PRIM1 PRIM2 PRPF4 PRPS2 PSMA1 PSMA6 PSMB7 PSMC3IP PTEN PWP2 RAB1A RACGAP1 RAD1 RAD21 RAD51 RAD51AP1 RAD54L RASA3 RB1CC1 RBBP4 RBMXL1 REG1A REG4 RFC1 RFC2 RFC3 RFC4 RGCC RGS12 RHOBTB3 RIDA RMDN3 RNF138 ROCK1 ROR2 RPA1 RPGR RPL12 RPL3 RPL32 RPS24 RPS6KA6 RRM1 RRM2 RRP15 RRP1B RRS1 RSF1 RSRC2 RTL10 RUVBL1 RWDD3 SARNP SCARB1 SCLT1 SCOC SDC2 SDC4 SECTM1 SEMA5A SERPINE2 SET SF3A3 SF3B1 SFPQ SFRP1 SFRP5 SGPP1 SH3BGRL SHCBP1 SHMT1 SKA1 SKP2 SLBP SLC12A2 SLC13A1 SLC18A2 SLC19A1 SLC25A5 SLC37A2 SLC40A1 SLC46A1 SLC4A7 SMARCA5 SMC1A SMC3 SMC6 SMOC2 SMPD4 SMYD2 SMYD4 SMYD5 SNRPB2 SNRPD1 SNX5 SOS2 SOX4 SOX9 SP1 SP3 SPAG5 SPATA24 SPPL2A SQOR SRRM1 SRSF1 SRSF2 SRSF3 SRSF6 SRSF7 SSB SSRP1 STMN1 STRAP STYX SYCP3 SYT11 TAF9 TCF12 TCF19 TCP1 TERF1 TFAM TFB2M TGFBR1 THOC1 TIAM1 TIMCC TIMELESS TM9SF2 TMA16 TMEFF1 TMEM107 TMPO TMPRSS15 TOP2A TOX TPMT TRAIP TRIM27 TRIM28 TRIM37 TRIP13 TRIP6 TRMT11 TRMT6 TRNT1 TTK TUBA3D TUBB TUBE1 TUBGCP2 TYMS U2SURP UBAP1 UBE2E3 UBQLN2 UCHL3 UCHL5 UNG USP1 USP14 UTP3 VBP1 VMA21 VRK2 WDR12 WEE1 WTAP XPO1 XRN2 YWHAZ ZDHHC2 ZFHX3 ZFP62 ZGRF1 ZNF148 ZNF207 ZNF24 ZNF277 ZNF548 ZNF593 ZNHIT6
Column: gutjnl-2019-319126supp003.xlsx-Sup_Table_5-Supplementary_Table_5_Curated_gene_lists_and_corresponding_references_Pubmed_IDs_used_for_gene_set_enrichment_analysis_GSEA

Genes (9): ASCL2 BMI1 EPHB2 LGR5 MSI1 NR2E3 OLFM4 TERT TNFRSF19
Column: gutjnl-2019-319126supp003.xlsx-Sup_Table_5-Unnamed_2

Genes (9): AXIN2 CCND1 CD44 CDKN1A CDX1 LEF1 MMP7 MYC SOX9
Column: gutjnl-2019-319126supp003.xlsx-Sup_Table_5-Unnamed_4

Genes (17): APCDD1 AXIN2 CER1 DKK1 DKK2 DKK3 DKK4 FRZB NKD1 NKD2 NOTUM SFRP1 SFRP2 SFRP4 SFRP5 SP5 WIF1
Column: gutjnl-2019-319126supp003.xlsx-Sup_Table_5-Unnamed_6

Genes (5): APCDD1 AXIN2 DKK4 NKD1 NOTUM
Column: gutjnl-2019-319126supp003.xlsx-Sup_Table_6-Unnamed_1

Genes (5): ACTB AXIN2 EEF1A1 GAPDH RSPO3
Column: gutjnl-2019-319126supp003.xlsx-Sup_Table_12-Supplementary_Table_12_Primers_used_in_qRT-PCR

Genes (78): ACVR1B ACVR2A AKT1 AMER1 APC ARID1A ATM ATP1B4 ATR AXIN2 B2M BCL9 BCL9L BMPR2 BRAF BUB1B CASP8 CD58 CDC27 CDK8 CDKN2A CDX2 CREBBP CTNNB1 ELF3 EP300 ERBB2 ERBB3 FBXW7 FGFR3 FLT3 GNAS HDLBP HLA-A HLA-B HLA-C HNF4A HRAS IDH1 IGF2 IKBKB IRS2 KAT6A KRAS LIFR MAP2K4 MBD6 MET MLH1 MSH2 MSH3 MSH6 MYC NF1 NRAS NUGGC PCBP1 PIK3CA PIK3R1 PMS2 POLE PPP2R1A PTEN RAF1 RBM10 RNF43 SEMG2 SMAD2 SMAD3 SMAD4 SMARCA4 SOX9 TCF7L2 TGIF1 TP53 UBR5 WBP1 ZFP36L2
Column: gutjnl-2019-319126supp003.xlsx-Sup_Table_13-Supplementary_Table_13_List_of_genes_included_in_custom_CRC_panel_of_80_genes_all_coding_exons_were_targeted

Paper: PMC7212029
